Source: Rummagene, which extracts columns of genes from supplementary tables. Genes are given as human symbols even where the study used another organism, and not in the table's order.

Genes (8): IL3 CCL2 IL6 CSF3 IL10 IL15 CXCL10 IL2
Column: v1.xml-Table_2-Biomarker

Paper: PMC4624391
